Source: Rummagene, which extracts columns of genes from supplementary tables. Genes are given as human symbols even where the study used another organism, and not in the table's order.

Genes (358): ABCA1, ABCA4, ABCC9, ABCG5, ABCG8, ACE, ACP6, ACTN2, ACVR1, ACVR2B, ADH1C, ADRB1, ADRB2, ADRB3, AGL, AGT, AGTR1, ANAPC4, APBB1, APOA1, APOB, APOC2, APOC3, APOC4, APOH, APOL1, APOO, ARL6, ASTN2, ATE1, ATP1A2, ATP4A, ATP4B, BBS1, BBS12, BBS2, BBS4, BBS9, BCL11A, BCL6, BCL9, BCOR, BICC1, BMP7, BMPR1A, BUB1B, CACNA1C, CACNA2D1, CALR3, CASQ2, CCDC149, CCDC40, CCKAR, CDH1, CDH2, CETP, CHD1L, CHD7, CHRD, CHRNG, CIMAP3, CLDN7, CLU, CNTF, COL11A1, COL11A2, COL2A1, COL3A1, CREBBP, CRELD1, CRHBP, CRIPTO, CRYAB, CTLA4, CTNNA3, CUL3, CYP11B2, DES, DHCR24, DHCR7, DHODH, DHX15, DLL1, DMRT2, DNAAF1, DNAAF11, DNAI1, DNAI2, DPP6, DPPA4, DSC2, DSG2, DSP, DST, DVL1, DVL2, EDN1, EDNRA, EDNRB, EED, EHMT1, EP300, ESCO2, EVC, EVC2, EZH2, FBN1, FBN2, FGFR1, FGFR2, FIBP, FLNB, FMO5, FOXA2, FOXE1, FTO, GAA, GADL1, GALE, GALNT11, GATA5, GJA5, GLI2, GLI3, GPD1, GPR161, GPRC6A, GRID2, HACD1, HAND2, HCN4, HES4, HEY2, HFE, HMGCL, HOXA1, HUWE1, HYLS1, IDUA, IFNG, IFT122, IFT20, IFT70A, IFT88, IGFBP4, IGFBP5, IHH, INAVA, IPPK, IRF6, JAG2, JARID2, JAZF1, JPH2, JUP, KCNE1, KCNE3, KCNE4, KCNH2, KCNJ11, KCNJ2, KCNJ5, KCNMB1, KCNQ1, KDM5A, KDM5B, KDM6A, KIF3A, KIF3B, KIF3C, KLF13, KMT5B, KRAS, LAMA4, LBR, LCAT, LDB3, LDLRAP1, LEFTY1, LGI2, LIPC, LPIN1, LPL, LRP1, LRP11, LRP1B, LRP2, LRP2BP, LRP3, LRP4, LRP8, MED13L, MEF2A, MGAT1, MICA, MICB, MKKS, MKS1, MN1, MNDA, MSX1, MSX2, MTHFR, MYBPC3, MYH10, MYH11, MYH6, MYH7, MYH9, MYOZ2, MYPN, NCOR2, NEBL, NECTIN1, NECTIN2, NEK2, NELFA, NEXN, NF1, NFATC1, NFATC4, NFKBIL1, NGF, NICOL1, NKD1, NKX2-5, NKX2-6, NKX3-2, NME8, NODAL, NOS3, NOTCH1, NOTCH2, NOTCH3, NOTCH4, NOTO, NPC1L1, NPHP3, NPPA, NSD1, NSD2, NUB1, NUMBL, NUP188, OBSCN, OPN4, PCDH7, PCMTD2, PCSK5, PCSK9, PDLIM3, PEX1, PI4K2B, PKD1L1, PLA2G7, PPARGC1A, PQBP1, PRC1, PRDM1, PSEN2, PTCH1, PTCH2, PTPN22, PTPRC, RAB10, RAI1, RAI2, RAPGEF5, RBM20, RFX2, RFX3, RIT1, ROR2, RPL36A-HNRNPH2, RPSA, RTN3, RTN4, S100Z, SALL1, SALL2, SALL4, SANBR, SATB2, SCN1B, SCN5A, SDC2, SDHA, SEL1L3, SEMA3E, SEPSECS, SETBP1, SGCD, SGCG, SIX3, SLC26A2, SLC34A2, SLMAP, SMAD5, SMARCD3, SMIM20, SMO, SMYD1, SMYD2, SNAI1, SOD2, SOD3, STIL, STIM2, SUFU, SUPT3H, SUPT5H, TBC1D19, TBX1, TBX20, TBX22, TBX5, TCAP, TCOF1, TDRD6, TGFA, TGFB1, TGFBR1, TGFBR2, TGIF1, TLL1, TMBIM4, TMEM43, TNNI3, TNNT2, TPM1, TRDN, TRIB1, TRIM32, TRPM4, TSC1, TSEN15, TTC21B, TTC8, TTR, UBR1, UMODL1, USP34, USP44, VANGL2, VCL, VEGFA, VEGFC, VIT, WDR5, WTAP, ZCCHC4, ZEB2, ZFPM1, ZNF528, ZNF534, ZNF578, ZNF610, ZNF638
Column: Data_Sheet_1.xls-Data_Sheet_1-Gene
Caption: The original contributions are included in the **Supplementary material**  Click here for additional data file

Paper: PMC9580399
